Gene lists read by software from the paper's tables and supplementary files (Rummagene). Names were converted to human gene symbols, whatever the organism studied; row order is not kept.

Genes (5): CD4, CD8A, KLRB1, NCAM1, PTPRC
Column: DataSheet1.pdf-1-Antibody

Paper: PMC12597948
